Paper: PMC7396707
Source: Rummagene, which extracts columns of genes from supplementary tables. Genes are given as human symbols even where the study used another organism, and not in the table's order.

Column: fonc-10-01211.nxml--Gene_symbol
Caption: in order to identify, 27 of these genes for incorporation into the final IRGS (**Table 2**)  27-gene immune signatureULBP2CXCL9CXCL13S100A11MMP9ISG20TFRCSOCS3JUNROBO3IRF7IL18TNFSF4CCR7CCL24VAV3NFKBIEFGF7NRG1SCG2ADRB1FLT3IL2RGNPR3SDC1SSTR1TNFRSF8
Genes (27): ADRB1, CCL24, CCR7, CXCL13, CXCL9, FGF7, FLT3, IL18, IL2RG, IRF7, ISG20, JUN, MMP9, NFKBIE, NPR3, NRG1, ROBO3, S100A11, SCG2, SDC1, SOCS3, SSTR1, TFRC, TNFRSF8, TNFSF4, ULBP2, VAV3
